Paper: PMC10163765 (part 4 of 5)
Source: Rummagene, which extracts columns of genes from supplementary tables. Genes are given as human symbols even where the study used another organism, and not in the table's order.

Column: 12864_2023_9334_MOESM8_ESM.xlsx-Module_6_red-gene_name
Genes (480): ELAVL2, TSKS, MND1, IQANK1, PSD, CHL1, SUN3, THNSL2, DAB2, MYCN, SLC4A11, PIGW, STAT4, ACRBP, RPGRIP1, N4BP1, DRC9, KPNA4, PFKFB1, PTCHD1, MSH4, CDKL3, FAM78A, GMEB1, MAEL, SPDYA, NME5, FCHO1, RAD9B, CCDC73, KCNH7, SLC15A3, UBXN11, ZSWIM8, DRC1, C14orf39, FOXE1, CNNM1, PPP1R26, ZDHHC19, PNLDC1, TERF2, ATP2A1, CDCA7, GPI, HSBP1L1, SACK1E, LANCL2, NFKB1, ZBTB18, GMPR, CDK3, HINT3, ATG10, TMEM171, CDR2, RAB12, SGMS2, DDHD2, DNAI7, MYO3B, DGAT2, PDE10A, TUSC3, SYK, CATIP, CNTNAP1, RNF17, DNAAF1, BNIP3, BCL11B, STK31, PIWIL4, TRIM71, CBX3, SS18L1, TMEM17, CDK8, CEP41, SLCO2A1, ELK3, TNFRSF11A, TP63, ANKRD13B, GPR160, TDRD1, SPEF2, SMARCA5, CPNE4, TMEM243, HMG20B, ZAR1, SUSD4, FTCDNL1, TDRD5, ATP6V1C2, SALL3, ISG20L2, MGLL, CLMN, CCDC77, HENMT1, CA3, ZP2, BAIAP2L2, ABCB11, MLC1, NKIRAS1, LMO3, ITPRIP, IRAK2, MYT1L, C7orf57, CROCC2, SLC6A13, FASTKD2, NTPCR, MTIF2, DTL, ABRAXAS1, CTSS, IQCH, NIPAL2, DCTPP1, RSPO2, RSPH1, BPGM, BCAR1, EXD1, TMEM232, HESX1, LAMB3, BTBD18, STBD1, TPO, ELMOD3, SDC1, FHIP1A, RSPH4A, ARL15, CFAP65, PLB1, TTC7B, ANO9, RPH3AL, ASZ1, MOV10L1, GPR27, CHST1, FBXO24, KLF10, HSF2BP, MEIOB, SCNN1A, C8orf88, MPP7, BMPR1B, TEX11, PCDH17, SPATA1, NTRK2, CARD10, LRP2BP, NUP107, ZGLP1, SANBR, DNAJB4, ACP5, ELAVL4, HECA, RGS14, FANCL, IHO1, SMARCD2, GUCY2D, SAXO2, DCDC1, TACO1, TBX4, NT5DC2, PROK2, TMEM138, CHSY1, MBD3, CABLES1, MYBPC2, INPP5D, TAGAP, E2F8, SEPTIN9, RNF8, NOG, NR1D1, C3orf80, CACNA1F, HSPA4L, RPS6KA2, RANGAP1, TAC3, CDKN2C, CCNA1, GPAT2, QTGAL, FAM53A, CLGN, TMEM132E, MEIOC, SP6, EFCAB8, CPS1, CEP76, GRIN2C, MDH1B, FAM114A1, DNAJA4, SLC4A8, SOX30, GRM6, CPNE6, FAM149A, CFAP74, GNB3, RLF, FANCC, TRIM35, EBF3, FAM227B, KCNS3, RAD51D, RNF138, RADIL, MGMT, STAG3, MCF2L2, CAMK1, URB2, HORMAD1, LRRC27, DDX4, CDC6, BOLL, ARHGAP20, ACSBG1, SP9, CFP, CPNE8, STRBP, MYOD1, CTCFL, TDRD9, CFAP276, SCN4A, HROB, SETD3, SLC5A7, PCLO, RASGEF1C, PLCXD3, ADGB, CNOT9, DNAH3, SLC39A4, MVP, RMI1, SLC25A31, SPAG6, CFAP221, TOP2A, LHX8, ALG13, CASP7, PAPOLG, XYLB, HSPH1, LAMC2, CEBPD, FAM3B, MEIG1, HSPA12B, PDCD4, SYT17, NPFF, B3GAT2, PIWIL2, SNX31, GALNT6, HSP90AA1, ZNF541, CDC7, STPG2, DNAI3, ZC3H11D, CORO6, BHLHE41, LRRK2, CLCF1, SGSM2, SCN1B, PRKD1, ZCWPW1, CLDN5, CFAP57, JHY, SPATA22, TTC21A, JPH4, PIP5K1A, CHEK1, RPAIN, RAB2B, SLC25A40, DDHD1, ROPN1L, CCSER1, FKBP6, NFRKB, ABCD2, MFSD6, BAAT, RSPH9, NEB, ELAPOR1, TMEM182, OPN3, MTCL1, NAA25, MIPEP, SNTG2, TEKT1, SYCP2L, EMB, INKA2, TPD52L1, TOP1MT, GUCY2C, DMRTB1, CCDC122, LRRIQ3, ADCK1, NSUN7, IQUB, KATNAL1, EFCAB10, KIF7, CFAP52, DDB2, HPCAL4, JAK3, KPNA7, FBXO47, SPIRE1, UBE3D, SCN2A, PTPRC, CFAP119, DDX25, HOXA7, HEPACAM, VAV1, MYB, HECW1, CX3CR1, ARMC3, HEY1, ZBTB7B, ATL2, NOTUM, KRT17, YBX2, TDRD6, SHCBP1L, MARCHF10, LRRC8E, ANO10, ASF1B, PMCH, MEI1, PRKAG2, TLCD1, PRDM1, CFAP20DC, ASIC3, IL17RD, CDC25C, FOXP4, KCNAB3, RASAL3, SAMD13, GLE1, MYO1F, GJC1, CFAP44, M1AP, MTFR2, RDM1, ASMTL, ATXN10, PLCB2, PARP1, JAG2, C18orf63, RAD21L1, OGFRL1, LRPPRC, OSMR, ACAA2, TUBB4B, CYB561D1, GNA11, SNX25, TMC4, CORO1A, CDH23, TDRD10, GYS2, PTPDC1, CYRIA, IRAG1, BUB1, CCDC39, XRCC6, FAM221A, DYNLT2, SNX16, RAB4A, HORMAD2, NABP1, EVL, DOCK3, TMEM163, UNG, ETS2, SMAGP, IL17RC, TKFC, SYT14, SIGIRR, NR1D2, POU2F2, CLHC1, WDR75, MFSD12, LRRC9, WEE1, WDHD1, CHST12, SMC1B, APTX, TDRKH, KANK4, MSANTD4, WDR5B, TDRD7, GRINA, BTK, CCDC87, ZFYVE1, DAPP1, STN1, GET1, PCGF5, SHQ1, RBM46, VSNL1, CAMKK1, ZMYND12, SACK1F, CIMIP6, TPP2, TEX12, VGLL3, RNLS, STRA8, SMAD9, JUNB, ODAD2, ADAD1, DYDC1, SPA17, PTPN5

Column: 12864_2023_9334_MOESM8_ESM.xlsx-Module_7_black-gene_name
Genes (431): SH3KBP1, DNASE1L1, TNFRSF6B, ALDH1A3, LMF1, USP6NL, PAPSS1, SNED1, PKP4, SHANK3, RHCG, POLG, GREB1, C2CD4D, THBS3, C11orf52, ENDOG, CYP26B1, DPYSL2, KLHL25, TIPE3, TMEM117, OTOGL, ALDOB, HHIPL1, GLDN, FGFR3, PELI1, SEMA3G, KANSL1L, STX7, PWWP2B, RAB31, CBX4, MPPE1, WDR35, SORL1, CUX2, EYA2, SRA1, IGSF11, FAP, PTPRE, PTPN20, NPC1L1, RBM38, EMP3, SEC14L1, GALNT13, TBX3, FRZB, CDH9, UBE2E2, NRTN, TENT5A, SIPA1L3, ALS2CL, GATA5, FZD10, GABRE, MYLK, ARHGAP24, ABAT, KRT18, LRRC38, ARHGAP32, TBC1D8, TRAFD1, DLGAP1, PSTPIP2, CCDC40, STK38L, CORO2A, ZNF385C, RPS6KL1, GRID1, SORBS1, SDC3, F3, PALM, HDAC7, RASL12, CERK, PALMD, FBLN7, HK1, SVEP1, TIPARP, ERBB3, MAOA, HCFC2, ANKDD1B, TOX2, PLCXD1, TNRC6A, DUSP7, CLU, PXMP4, ZRANB3, DES, PIK3IP1, BASP1, SH3BGRL, TAOK3, CFAP69, OPHN1, LMO1, CILP, PATL1, CNTN1, UBE2E1, CHST2, ATXN2, ZSWIM2, MGAT3, MAP7, FCHSD1, NKX3-1, FBLIM1, NR1H3, CREB3L2, UNC5B, LRRC3B, RPP25, NDE1, NIPA1, FMOD, GPRIN3, ADAMTS16, GK5, CEP126, IRF7, FAM167B, STARD5, KCNH2, MICAL1, GNAL, PMM1, EVI5, MAP3K21, PRKCB, UBR2, RUSC2, LGALS12, SCD, DYRK3, MPPED2, HSPA12A, KANK1, OLFM3, SPATA13, PLCL1, PLEKHH1, TIAM2, DOCK10, PTCH1, FAM184A, SLC44A3, OPLAH, CACNA1E, NT5C3B, HSD17B7, CIMIP7, PPL, CA4, LPAR3, IGDCC4, CHST9, EPS8L2, MAP3K3, GPATCH8, COTL1, SUCLG2, TANC1, PDE9A, INSYN1, ATP1B3, COL8A1, NTS, SLC30A2, PRKAA2, MEF2C, SUSD3, ITM2C, SLC35F4, GALNT18, LIMA1, PANX2, UBAP2, DNAAF5, GNPDA1, GLRB, CARHSP1, PTPN14, PHF21B, RNF217, GNMT, DFFA, FRY, GRIK1, GLIPR2, CCDC69, CHN1, CCDC170, EVA1B, SH3BP4, GDF6, PPM1J, TBC1D2, PLXNB3, MTMR1, PAQR8, SMOC2, TACR3, NACC2, TCF7, GALC, CC2D1B, RERE, CTNNAL1, AP1M2, UCP2, ITPR1, PLCB1, RAB11FIP3, PIK3C3, ARHGDIB, LYN, JAG1, IGF2BP3, SDSL, MVD, ANXA7, WNT6, SFN, LMO4, TLE4, SNCG, VEPH1, FDXR, BCKDHB, SLC5A11, CADPS2, ASAP1, TBC1D16, LYPD6B, SHISA8, ERCC6L2, SEPTIN12, NR2F1, FLI1, TRPM3, NOTCH1, DNAJC13, NBEA, LRP4, C1QTNF8, ARHGAP42, MAPK8IP1, CALB2, TSSC4, SH3TC2, TENM3, AFAP1L2, HDAC3, CTNNB1, LSP1, MET, ARNT2, FGFRL1, MYO18A, PRSS35, CRAT, LRRN1, KYAT3, MATN2, PDGFA, PPARD, TM4SF18, GPC1, MCM10, PLEKHA5, PCYT2, AFAP1, DEPDC7, ABCF3, CYRIB, IL22RA1, ADGRG1, CDC42EP4, DOCK5, AMOTL2, HSD17B12, STK17B, CERT1, PIK3R6, C8B, DMRT1, POPDC1, CSAD, SLC13A4, EPB41L2, ARID5B, DNM1, TRAPPC3L, PAQR6, MYH7, FRMD3, JUP, PISD, PTGR3, KCNN2, SLC27A4, CDKN1C, PPP1R3B, AASS, SLC16A12, DACT3, GNA15, LOXL3, GAS6, PAFAH1B3, MAF, ZDHHC12, CNTN2, RTN2, TPST2, EYA3, AGPAT5, NEFM, RPRM, SORBS2, ADCY5, ARL4C, ATP6V1D, MICAL2, PLPPR5, SFRP2, ADAMTS2, PAK5, EPN3, SLC16A7, CNMD, GCNT7, C17orf75, SYDE2, PEAK1, ZDHHC7, RHOBTB2, UBIAD1, GDAP1L1, MIGA1, SRXN1, KCNK5, SLC27A6, CP, SLC44A5, PLS1, RAP1GDS1, MDFI, CADM1, LRRK1, HSD3B7, GPR162, PER1, LRRC4C, SEPTIN6, MAPK12, UPB1, GALNT3, MYOM3, DCLRE1C, MEGF10, MPP2, GPR21, LARGE2, LRRC31, BICDL1, GARNL3, DLK2, USH1C, MEGF9, PLP1, SOX13, ZNF385D, DBNDD2, CLINT1, GSDME, INSYN2A, PDLIM3, SNX30, MYO10, ARAP2, CBX5, EPB41L4A, EPB41L5, MEIS1, DCLK1, GAS2L3, TRABD2A, FOXL2, LRRC8B, TGIF1, FHOD3, COLGALT2, GATA6, ANKRD28, KIF13A, RAB11FIP4, FAT1, PTPRZ1, NRCAM, AMH, CBX8, HAPLN1, LAMA4, EBF2, NEFL, RTN4RL2, DNLZ, SEZ6L2, ARRDC1, VAT1, ESR1, TSPAN5, SLAIN1, SGK3, SLC5A10, IQGAP1, FAR1, FAAH2

Column: 12864_2023_9334_MOESM8_ESM.xlsx-Module_8_pink-gene_name
Genes (339): CCDC71, FZD7, NGB, MAPK8IP2, SNRK, RGMA, ALX1, ADI1, ZBTB46, MAGI1, SYN2, NLGN2, HSPB1, TMEM63C, RFTN1, SSBP3, CNGB1, HABP4, MEIS2, FLNA, ANKRD50, CMIP, TNNI3, ZYX, DENND2B, USP46, BTBD19, SNAP25, PCDH7, TMEM108, MAP3K20, MOSMO, DHH, BNC1, CGNL1, TGM2, SH3GL2, CDH13, MLIP, PDZRN3, TCF24, UGCG, HOXC9, BRD3, C1orf53, KLHL4, FGF12, HAPLN3, PLEKHJ1, ACSS3, GJA1, VCAN, CCNJ, PALLD, SLC25A4, PPM1E, NT5C3A, PLCG2, TSPAN14, ACSL4, HSPB7, MORN2, GYPC, PXDC1, VSTM2L, MAGI2, ASB9, PTGER1, USP13, HS3ST5, CFAP45, OLFM1, IFITM10, OSR1, BZW2, GPD1, INF2, TSTD1, RDH10, ELFN2, CHEK2, GAL3ST4, BMPER, GRTP1, TTF2, ADRA2C, HYCC1, EPHA2, CFTR, PPFIA3, GNG4, SLC7A11, IRF2BPL, PAK3, PDLIM5, ZNF532, RBPMS, ALDH1A2, MAP3K11, CBARP, SEMA3D, FASTKD1, ANGPTL4, ZBTB25, THSD4, ADORA2B, APCDD1L, GADD45B, TCERG1L, PLPPR1, TNS3, PDE8A, PITPNM1, B3GALT4, DENND1A, SEMA3F, GAS1, NRG1, CEP57L1, TMLHE, SEMA4D, MCM9, WIZ, KCNK12, F11R, SYBU, TMEM235, EDA, GSR, RASGRF1, PDE7B, PIDD1, PKP3, MAPKAPK2, LYST, ZC4H2, NGEF, SALL1, HOXA5, SH3RF2, VPS50, NTNG1, PDLIM4, RCOR2, SOX4, SLITRK3, TP53I11, KDR, MAP2K3, KIRREL2, PRKCA, GNG13, MYH9, SELENOF, NDST3, WDR86, SLC25A12, STK26, NFIL3, STAT6, FAT3, HUNK, ARFRP1, LRFN2, SEMA3A, STT3B, SYTL5, MYRF, EFNB2, CCDC148, COX10, ARHGAP28, SEMA4A, SFRP5, RGCC, NYAP1, CDH6, MEDAG, HPCAL1, LDB1, RAB3D, CTDSP1, NEIL3, RFTN2, PLK3, GFPT2, SHISA4, PRICKLE2, SEMA3E, MB21D2, CPE, PLCE1, DIPK2A, PPFIA2, TFCP2, MIMS2, LAMA5, PLA2G4F, SEPTIN10, ABCB7, PARP8, HIF1AN, POSTN, MTUS2, FN3K, HGD, HOXA1, RALY, EFEMP1, AHDC1, PLCH2, DIXDC1, FHDC1, AIFM2, COX6A2, KCTD1, RBP5, SLC25A53, GRID2, CYGB, LUZP2, DHRS3, FRMD4B, ATPAF1, HSD17B3, CSRNP1, CALB1, IGFBP3, JCAD, JPH2, LRFN5, GSN, SAMD10, GPR157, KCNG3, MYL6B, ST3GAL2, MDK, FOXC1, DRD1, SKIDA1, VIL1, PIK3CB, ADRA2A, STRA6, NSG1, RBFOX3, ERMN, VILL, S100A1, NEDD9, FBXO7, ALCAM, TBX1, EMX2, KIFC3, TRIB1, KDF1, NCS1, LHX9, STXBP4, SULT1B1, PLXNA3, EVA1C, HOXA3, SOWAHC, PHGDH, DSG2, CTIF, UBE2QL1, ZNF750, NECAB3, HOXB4, CRACDL, TUB, ARHGAP27, GLIS1, LRRN4, NPAS3, FGF9, C10orf90, GADD45G, FAM107B, ACLY, TJP1, SLC2A1, MPZL3, TPD52, FARP1, TMEM200C, KIRREL3, SERTAD4, SEPTIN7, PTX3, RAB38, FXR2, FAM163B, DTNBP1, PPP3CA, SOX5, PLCL2, FBXL14, MINDY4, FGD4, MAP3K12, FLRT3, CDC42EP3, PCDH8, SNCB, CNTN5, ARHGAP9, ABLIM3, HOXB9, IDNK, GABRA6, EFNA5, MBOAT7, KRT8, IGF2BP2, CALM1, BCL3, SIPA1L2, STYX, ARX, DNAJB5, FAM110C, EPHA1, PAK4, CBFA2T2, RAP1GAP, TMC3, CYBA, CASS4, TSHZ3, LMCD1, METRNL, CLEC11A, ADAMTS1, GRIK4

Column: 12864_2023_9334_MOESM8_ESM.xlsx-Module_9_magenta-gene_name
Genes (303): ADH5, RNF146, FAHD2A, ADPRS, SPON1, UBAC1, VMAC, SKP1, INTU, GCDH, PBDC1, SH3GLB1, ST6GAL2, CHPT1, CORO1B, SGTA, UBQLN4, UBALD2, UBN2, PYGL, MPDU1, URB1, LAMA2, DPM2, ERCC6, EEF1A1, GOLGA7, HSD17B10, PSMD3, NMNAT3, MED9, XRN2, PDCL3, ARPC2, PACSIN3, LENG9, SLC25A6, H1-10, VPS45, GID4, NDUFS8, TMEM175, CDKN1B, TNIK, BMPR2, DPY19L3, RFC5, RYR1, LRRC41, TTC19, FAT4, SPAST, VWA1, PAXBP1, NDUFAF4, APEX2, C2orf68, BTBD2, IBA57, SYT1, DOCK9, TK1, SH3BP5L, PNRC1, STUB1, PRRX1, YIF1B, PRPF19, CANX, USP5, CNN2, TMEM8B, PHB2, PPP1CC, NUP54, LRRC61, PDCD5, PSMD13, NDUFS7, PTPRU, THOC3, FANCA, RAB10, KATNAL2, CHERP, LARP1B, BLMH, ECHDC3, CDK10, TADA1, BCOR, ENOPH1, ECHS1, SIRT5, QPRT, MDH1, IMPDH2, ARHGDIA, FBXO31, DCAF12, RSRP1, VAPA, MED10, GNAI3, SUCLG1, CAPNS1, PSMC5, TIMM8A, MCRIP1, TTBK1, WBP1, NOC2L, NCKIPSD, UFC1, DPM1, LHPP, ASCC1, PPP6C, DNAJC3, CALM3, NAXE, CSK, MED31, EAF2, ISCU, EIF4A1, TPRG1L, VWA8, PHB1, PNPLA4, RBM28, MSH3, CYB5A, LARP6, ATF6, PHACTR3, ALG6, COX7A2L, PLXNA2, DCTN5, RNPS1, AHCTF1, TALDO1, CDKL5, MTA2, SH3BGRL3, TLNRD1, MRPL42, ARMC6, TAX1BP3, LENG1, EXOSC5, CCDC171, PRP4K, USP3, PCDH12, RBM22, PLXNB2, LAMTOR1, METTL3, IDH3A, DYNC1H1, COMMD8, PTPRN2, VDAC2, NAGLU, SUMF1, SNX12, PGM1, SDHC, CLIP1, G3BP1, ATAD5, CTTNBP2, SNAPC4, CHD9, PRKRA, KLF8, STAM, CLTA, CDS1, MED20, TMEM167A, DDX6, SDC4, PTPRG, NUP133, DPH6, PMPCA, QSOX1, RCBTB2, USP54, ANXA4, PPP2CB, SLAIN2, MLST8, IMP4, IQGAP2, SHCBP1, STX8, NAPA, CHMP4A, SLC4A7, JOSD2, UBE2D2, RNF168, EPG5, GLUL, ZNRF1, WRAP53, FBXW2, MRM3, TPGS1, TSR2, CDIP1, BZW1, DCTN2, TRIM32, SERPINB1, BET1L, MICU3, ADRM1, DARS1, MLF2, C1orf50, MYDGF, SPRY2, SLC25A25, CCDC92, MOSPD2, SARS1, TUBGCP5, PCIF1, COMMD4, KLHDC1, MCOLN2, WASHC1, NUDT21, KDM6B, VCP, SNX14, GNB2, DOCK7, MBOAT1, TTC31, IGF1R, PNPLA6, STX3, CFL2, GALE, SPSB3, CIAO1, NSFL1C, USP48, STK17A, POLR3D, B9D1, TPD52L2, ACVR2B, ARAP1, DMAC2, CSF2RB, FAHD1, POFUT2, KIF20B, ADARB1, GPX3, MRPS30, STAMBP, MED22, DPCD, RNF150, GET3, PMVK, GOLPH3L, RNF34, MINK1, RNF114, PRIMA1, UBA1, PPP1CA, MANBA, TIMCC, CCT3, STIL, CCDC88A, UBAC2, XTBD1, NCAM1, CDK4, OAT, ZNF710, EFNB3, ARF1, ARSK, CPLANE2, GLTP, USF2, FBXO10, AP2M1, UBE3A, THAP7, UBXN6

Column: 12864_2023_9334_MOESM8_ESM.xlsx-Module_10_purple-gene_name
Genes (235): PARP12, FAM174A, PPP1R13B, ZNRF3, LXN, MAN1B1, ENO1, EIF4G3, INSR, PSEN1, LMBRD2, WDR37, FGFR4, MTF1, CLASP2, NCOA3, TMEM192, SRSF12, BMAL2, SPAG9, LRPAP1, RALGAPA2, DDX42, KIAA0232, PCGF2, CCDC28A, CHAF1B, OGA, PIK3C2A, FBN3, DGKE, PDPR, LRRC45, ATP9B, SUZ12, ESYT2, NHS, SEMA3C, EDEM3, PCNX1, PLEKHA2, PTDSS2, OXR1, SLC25A15, SRGAP3, CD99L2, NRP2, SEC24A, UBE2C, DZIP1L, PRDM11, DGKZ, CLOCK, RNF24, SCYL2, SLC19A2, ARFGEF2, TRAK2, ERBB2, FAM3A, ITGA11, DMAC2L, OTUD4, SIRT2, SEMA7A, FAM13B, FBN1, SLC30A9, ADGRL2, HIVEP2, ITPR3, POLR2G, XYLT1, RFX7, AMMECR1, EP300, MMP16, SACK1H, MALSU1, HECTD1, MAST2, PCSK7, DYNC1LI1, GABPB2, GAA, CNNM3, N4BP2, ANGPTL2, MEGF8, CHD8, ISYNA1, SEMA4C, XPR1, CHST14, REPS1, TTBK2, PRDM15, PCNX3, KIFBP, VBP1, SCARF2, BNIP2, STRN, SRPRA, DNAJC18, NDFIP2, MTIF3, KBTBD8, DENND3, G6PD, SEL1L, PIKFYVE, TMED5, SENP1, CHCHD4, EEF1AKMT4, TRPC4AP, PIGG, KIDINS220, SMURF2, RND1, MARCHF6, MSRA, PPIP5K1, APOOL, USP34, TOR1B, MFN1, SLC5A6, B4GALT3, WNK1, ZNF236, HACL1, NPC1, PPM1K, RCOR1, ETNK1, C6orf136, GORASP2, PLD1, CREB1, NEO1, CTSC, PIAS3, TMEM245, MIER1, LCOR, PUM2, ITGB8, DOT1L, MST1R, ZDHHC23, GATB, KCMF1, XRN1, POLG2, MARVELD2, GALNT11, HSPB6, MYO9A, PSMD2, CACHD1, DIS3, EP400, MADD, ZCCHC14, STARD3, NSD1, TIMM22, SMCO4, PMF1, ZNF827, TMEM160, KDM3B, BRWD3, ZFYVE27, PNPLA7, CCNI, DMXL1, GOLM2, ISCA1, NAGK, POGZ, CLPTM1, PPIP5K2, TBL1XR1, RALGAPA1, RBMS3, ATXN1, NSD3, NEDD4, NEMP1, CDK2AP2, SLC15A4, ERC1, NUP35, SCRN2, STAG1, DGKD, TRMT61A, FHIT, DCUN1D4, EPHB4, RRP36, INPP5F, CHUK, B4GALT4, APBB2, UBR5, ACACA, SYT4, SLC7A1, TRIO, RAD54L2, CDC40, REXO1, PPP2R5C, MRS2, NF1, ITGAV, ARFGAP1, NFIA, ERCC4, FZD2, MAP3K13, ADCY6, BIN1, HSPG2, MTF2, NCOA2, THYN1, SLC12A4, SCAF11, SMIM12, UPRT

Column: 12864_2023_9334_MOESM8_ESM.xlsx-Module_11_greenyellow-gene_name
Genes (170): ANK1, GGT5, SLC30A1, ATP7A, DENND2C, KCTD3, KATNB1, ADRB1, CFAP97, EPOR, PPOX, ABI1, ABCA1, HPGD, TMCC2, ADRB2, TENT5C, TBC1D13, ABCB10, MPHOSPH9, ATOSA, RNFT1, NT5DC4, PLA1A, HMBS, RUNX1T1, YWHAG, CD36, RANBP10, CA13, PRDX2, SLC46A3, GAB3, GCG, FLOT2, ENPP3, PLEK, TSPYL1, KEAP1, PIK3CD, VWA7, SSX2IP, ALAS2, TGM5, PRPF6, RHAG, CDKN2D, WNK4, DENND2D, RPRD1B, HEBP2, ANKRD9, TUBB1, GPX1, SYNM, EPB41, PHF10, RGSL1, ELF1, HTATSF1, MBNL1, ARAF, CREM, ACSS1, CRHBP, PIGQ, NT5E, CNNM2, GLRX, SLC6A9, UROD, TFR2, SMIM5, GTPBP2, SLC25A37, TSPAN32, UROS, RBIS, PLCB3, SLC1A4, SLC25A42, S100Z, ACSM3, CIAPIN1, KIAA0319, PTGER3, GADL1, IRF2, CLIC2, SH3GL3, CERS4, STK11, NRBP2, LARP1, XKR5, DMTN, SLC30A10, STEAP3, TRAF3IP3, SAT1, FAM117A, BLVRB, LMO2, RAB3IL1, LITAF, SCYL3, F10, RNF123, TMOD4, RGS18, DCAF6, IFNAR1, ITGA2B, HECTD3, IKZF1, CASKIN1, TMEM205, FRRS1, SPTAN1, BIN2, DAGLA, BCAP29, PGAP6, SNX22, EPB42, CBFA2T3, PIM2, MTFR1L, SUSD1, BCL2L1, SLC10A4, SLC4A1, SLC29A1, GLT6D1, AMFR, SPHK1, NCOA4, TMEM179B, FBXO3, ARHGAP21, CREG1, SLC9A1, ACHE, SH2B3, KLF1, CD2BP2, SLC16A6, GABPA, TAB1, NPRL3, ZBTB7C, SLC39A8, GRB10, EIF5, STK3, FBXO32, SLC43A3, ARL14EPL, GCNT4, GSG1L, ENTPD7, SCEL, NUP210, MFSD2B, RIPOR3, PARD6A, TMC8, GPR137C, ABCG1, NFE2

Column: 12864_2023_9334_MOESM8_ESM.xlsx-Module_12_tan-gene_name
Genes (174): GINS1, HAUS3, RAD51, MRPL47, CENPH, NUP93, PLAA, COPS7B, CSTF1, TTI2, AP5B1, RIMS2, SGPL1, MCM3, BABAM2, PRMT5, SUOX, CPSF2, CKS2, MCUB, GALT, FASTKD5, SMU1, NRBF2, IMMT, VRK1, RPRD1A, RIOX1, BAG3, MAP3K15, UQCRC2, CEP112, ZFP64, PDHX, KIF22, MAD2L1, INTS11, AMN1, RFC3, BUB3, PKMYT1, CFAP299, TLN1, WDR77, AK6, MED8, CKAP2, UBE2T, TDP2, ITFG2, NPM3, MRNIP, RILPL2, GGPS1, SNUPN, RUVBL2, DNAAF10, UBR4, LMNB1, BIRC5, DCPS, SPC25, UBE2S, GSKIP, SACK1D, UHRF1, KIF21B, ZNF143, MEN1, HSF2, NCAPH, TACC3, PSPC1, SLC12A9, PELO, MCM6, WASF1, DUSP26, DDX1, CNOT8, GTSE1, MAT2B, RAD1, UCHL1, C5orf22, MNAT1, SKP2, MED30, KIF27, NEK2, CCNG1, UBE2J1, NSMCE4A, AFDN, PTGES3, KPNA2, ENKD1, RRS1, FYTTD1, CENPM, RNF152, DYNC2LI1, HYCC2, DAAM2, RUVBL1, CNOT12, ETV4, VARS1, ZMYND19, CCT4, MCM5, RRP9, SH3PXD2A, NUTF2, PIERCE2, AURKA, CNOT11, CDC20, ZSWIM3, TRIP13, CDK1, RAD54L, CENPN, SAP18, MSH2, SLC25A35, NEXMIF, ACTR5, HERPUD2, CFAP68, GARS1, TTK, XRCC5, RPA3, ACOT13, CENPK, MIS12, CCT2, CALM2, INTS5, CACNA2D1, EXOSC9, DCAKD, RXRA, PLK1, CENPL, CCT5, PCNA, POC1B, BCL7A, EIF4E, TKTL2, THOC6, TET3, SLBP, HSPD1, SIDT2, PPA1, NELFB, YARS2, OGFR, TSN, MORN5, OIP5, ATP6V1C1, CEP44, LZTFL1, ACAT2, RRM2, DCAF13, PBK, TPX2, AGPS, BSN

Column: 12864_2023_9334_MOESM8_ESM.xlsx-Module_13_salmon-gene_name
Genes (137): SNTB1, CPNE3, PPM1H, LIMD1, ZRANB1, CAV1, ZBTB43, EFNA1, USP7, SLC25A44, RASSF2, FGD3, PLA2R1, DCUN1D3, CDO1, ADM, OSBPL6, IQSEC1, PRRX2, SMAD7, TMOD1, GNPAT, CREG2, CTDNEP1, HK3, XPO4, GPT2, ITGB1BP2, PPP2R2B, FYN, IPO9, SACK1B, SNX33, DHRS7B, DKK1, AMER2, AIF1L, MYO1D, HBEGF, AP1S2, RAB30, JMY, GCGR, RASSF9, CLIC1, ANKH, CA10, L3MBTL3, ELP1, PCDH10, NEK8, CDC42SE2, DNM2, FASN, HOXB6, TTLL4, ELMO1, SNX18, WHR1, TCF12, TRERF1, SEMA4G, BAMBI, CLIC4, FBXO34, FAM169A, IL1RAPL2, CORO1C, HACD4, AQP11, ACTR8, MYL9, BMP2, BMP2K, AUTS2, MTA1, CTTNBP2NL, ZNF536, ADD3, ATF2, RNF122, SOX9, RBM47, FBXO33, KLHL10, AAAS, BRMS1L, IRS2, HES1, ARL5C, ATXN2L, LPAR4, ARRDC3, SEL1L3, CDC42EP1, EXOC6, FRMD4A, GAB1, IFITM5, L3MBTL2, TP53BP2, FXR1, HOXB5, SAMTOR, ARMC1, CAV2, CDK14, TOX3, DNAJC7, GMFB, LURAP1L, CEP68, SMS, MAPK8, CABLES2, SEMA4F, TGIF2, AMPH, PROSER2, ATG4D, DTX4, INKA1, BMP4, UQCC1, MTUS1, AP1S3, CTPS2, RNF144B, NFATC1, PPP1R3G, THY1, PPAT, FRMD6, HOXB7, TSPAN17, CYP4V2, KCTD17

Column: 12864_2023_9334_MOESM8_ESM.xlsx-Module_14_cyan-gene_name
Genes (128): ERG, KLHL29, DDIT4, AP1G2, LRRC2, PGR, SLC45A2, SOX8, GPR4, SH3YL1, VCPIP1, AMHR2, CXCR4, OSGIN1, DOCK11, LINGO1, AQP3, CREB3L1, AGTR2, PARVB, TMEM196, LIPG, TTLL10, DUOX2, CYP19A1, CYP24A1, CHST15, WNT2B, HAS2, MISP3, TRIM50, CDA, IGSF21, NKD1, TP73, LPIN3, HMOX1, BRINP3, PHYHIP, IL17RB, HSD11B2, TGFB2, KLHL32, MMP15, TLL1, SNAI3, SLC7A7, DSP, NETO2, CD74, PCP4, FAM222A, TMEFF2, CHODL, ADAM15, ELAPOR2, EFNA4, CDC50B, MPP1, FSHR, TNPO3, TMEM130, KCNIP3, IRX5, RASD1, PRELP, CA12, APCDD1, FKBP1B, PDGFB, GDPD2, PSME4, INAVA, KLHL1, INSIG1, ADCY4, FGF16, KRT23, GADD45A, TNS4, GRM7, SLC43A2, MYLK3, CD164L2, FAM20A, ANXA10, TSPAN4, FN1, NCKAP1L, TRPC4, STARD8, ITGA3, GPR137B, CYP11A1, TRIM24, LHX2, CNTNAP5, CD9, PPP1R13L, EPB41L4B, XKR8, HOXC10, TGFB3, TSEN15, SAMD14, NPDC1, CHRNA4, CORO2B, GREM2, NCAM2, VEGFA, CRH, NTF3, MLXIPL, HOXB2, PKNOX1, HES4, TOB1, SERINC2, NAV2, RASGRP3, TMEM132C, SLITRK6, ENTREP3, LEF1, LDLRAD4, TMC6, F2RL1

Column: 12864_2023_9334_MOESM8_ESM.xlsx-Module_15_midnightblue-gene_name
Genes (124): DPYSL5, INSM2, CPNE2, CHRDL1, THSD1, UNC80, SLC6A15, MAP2, KLF4, EGFL8, ABHD12B, EML6, RGS2, TIE1, RBPMS2, PTPRB, SYT5, MYT1, ACOT9, PCDHAC2, MAB21L1, CYB561, CHRNB2, STMN4, SULT4A1, UNC13D, SBK1, ARAP3, ABI3, TFAP2B, NUMBL, PMEL, GATA2, MLLT11, HAND2, ADGRF5, TRIM9, SERPINF1, L1CAM, EGFL7, JAKMIP2, UNC79, RSPO3, SH3TC1, CHRNA3, KLF2, DNAJC6, ARHGEF9, SLC45A1, DIPK1B, ISLR2, STAB2, TH, NGF, KCNMA1, RAB26, DBH, S100A16, PTPRR, CIB2, ASIP, HOXD8, FOXD2, ADGRB2, LDAF1, DPYS, JAKMIP1, STX1A, TBX2, PDE3A, CHGA, ACTL6B, SHE, ACTA2, SRRM3, FRMPD1, CACNG3, CPNE9, SLC35D3, PHOX2A, NPY, TMEM35A, RASGRP1, MAP6, SLC29A4, CHRNB4, SARM1, CALCB, CELF3, MARCHF9, NSG2, FSD1, FGF13, MANEAL, KANK2, RCSD1, STAB1, VAT1L, TM4SF4, PNMT, TBC1D30, GNG11, RAB3A, VPS37D, STMN3, GAP43, INSM1, ADAMTSL2, SLC18A2, CFD, FAM43A, STMN2, FILIP1, GPR37L1, SRRM4, MMRN2, RGS5, RTN4R, SCG3, ST18, RET, RTN1, CNTFR, NOS3

Column: 12864_2023_9334_MOESM8_ESM.xlsx-Module_16_lightcyan-gene_name
Genes (104): SLC15A2, PLS3, VWF, NFASC, HTRA3, ECM2, WWP1, LRRC8D, NFU1, TCP11L1, HOMER1, UBE2E3, ADAMTS13, UNC5A, ITGBL1, PHACTR1, DACH2, PCOLCE2, P4HA2, PCSK6, CBLN2, PRKAG1, NISCH, KDM1A, AEBP1, DIS3L2, MXRA8, CEP55, ANO4, ABCC8, ADAM23, SLCO3A1, ZFPM2, CLCN2, CKB, CSRP2, SLC25A29, KCNQ3, OLFM2, ARFGEF3, MOB2, COL4A1, COL6A3, PCSK5, RASL11B, MAPK8IP3, GAPVD1, HEY2, SNTA1, SLC25A20, LUM, ADCY3, RGS7, BICC1, DNAH17, OLFML2B, SYCN, GPALPP1, MAIP1, RHBDD3, MMP23B, NFAT5, PYCARD, COL4A3, TRPM1, MMP19, JADE2, COL6A2, NSMF, DMGDH, DACT2, STXBP5L, VPS51, PRPF4, PSMD14, ASPA, ATP8B2, AMIGO3, MFGE8, WTAP, BOLA3, MLX, SCG5, FNDC1, CDCP1, SCN1A, COL1A1, OGN, DCN, SLC22A3, PIGV, PDGFC, FCHSD2, DNAJC27, IRF1, COLEC10, C1QTNF6, WDR55, FMN2, GYG1, IGSF10, RARA, CRELD1, GEN1

Column: 12864_2023_9334_MOESM8_ESM.xlsx-Module_17_grey60-gene_name
Genes (41): FGA, LIPC, EXOC3L1, SERPIND1, NME4, TPPP3, FEZ1, PAH, ITIH3, ID4, FGG, C8G, AMDHD1, SLC51A, CCN4, AMBP, HMGCS2, C6, GC, SNAP91, HPX, FBP1, ALDH8A1, FGB, ITIH2, TAT, C8A, SERPINC1, F12, HPCA, NOSTRIN, SERPINF2, C9, GNG3, RBP4, SHBG, HAL, LTF, TTR, ASPHD2, PTPN22

Column: 12864_2023_9334_MOESM8_ESM.xlsx-Module_18_lightgreen-gene_name
Genes (38): NDRG1, TTC36, NHERF4, CCDC198, SLC7A3, CCN3, MYO7A, CNRIP1, APOB, PRODH2, AGXT, CYP27B1, SLC2A2, EHHADH, SLC23A1, PTPRQ, MECOM, CORIN, SRSF10, PIPOX, SUSD2, SLC34A1, CUBN, HAO1, MIOX, NPHS2, PAX8, FTCD, DCDC2, SLC13A3, SYN3, ACY3, PDZK1, RGN, ANPEP, C1QTNF5, SLC6A19, HPD

Column: 12864_2023_9334_MOESM8_ESM.xlsx-Module_19_lightyellow-gene_name
Genes (55): WNT5B, GLA, SLC39A3, FSTL1, CLDND1, BGN, TMED10, TSPAN3, YIPF3, KHDRBS3, ODC1, FST, CDH18, CHPF2, UBE4A, SLC39A6, WFS1, PCOLCE, PLOD2, RNF121, HSPA13, CNOT2, EMILIN1, SEMA5A, SLC38A7, TMEM165, OSTM1, IFNGR1, PIP5K1B, MAN2A1, TBL2, ZDHHC16, RIOX2, DOLK, FAM171A1, NID2, MAGT1, ATP6V1B2, SOAT1, LPCAT4, SLC30A7, KIRREL1, XXYLT1, OLFML3, ATF6B, DSEL, SEMA4B, SLC2A10, WNT11, CDH10, CDH11, HM13, FAM234A, PCDHGC5, MMP2

Column: 12864_2023_9334_MOESM8_ESM.xlsx-Module_20_darkred-gene_name
Genes (32): KLHL41, SMYD1, GRHL3, FERMT3, ACTC1, TNNC2, SYT8, TNNI1, ACTA1, MYOM1, TNNI2, CASQ2, MYBPC1, TNNT2, TNNT3, TBX15, SRL, MYL11, TXLNB, MYOZ2, SLC10A3, TFAP2A, CASQ1, MYL1, CKM, MYOT, ENO3, ASB12, TRIM72, MYOG, MYBPH, MYL2

Column: 12864_2023_9334_MOESM8_ESM.xlsx-Module_21_royalblue-gene_name
Genes (37): BNIP3L, PPM1A, RAB43, HAGH, TREX2, MARCHF5, UBE2Q2, SLC25A39, SSBP2, KLHL28, STK10, KPNA1, C2CD2, PPP1R15B, MXI1, BACH1, GRB2, FECH, SLC66A2, SLC40A1, NUDT12, RSPRY1, RBM24, E2F1, TAF5L, CCP110, TENT5B, STRIP1, FAM53B, MIEF1, ENSA, CAPN15, CPEB4, ARIH1, IBTK, NLK, UBE2R2

Column: 12864_2023_9334_MOESM8_ESM.xlsx-Module_22_darkgreen-gene_name
Genes (25): RIC8B, RAD23B, PARD6G, NUP37, TBP, NXT2, UBL3, COPB1, SPATA2, UBE2D1, CNOT7, PPP1CB, RAB7A, ACTR2, MPC1, CAPZA2, TFDP1, ZBTB5, KCP, SDCBP, WDR82, AP3M1, G3BP2, SNX4, SARNP

Column: 12864_2023_9334_MOESM8_ESM.xlsx-Module_23_darkturquoise-gene_name
Genes (22): CASP8AP2, SMC6, BCLAF3, NOP14, REV1, PTPN12, ZUP1, TOPAZ1, TAF1B, DBN1, PREPL, EEF1AKMT1, PRIMPOL, FBXO15, ERC2, CAMSAP2, NAP1L4, RANBP17, IFT74, TMF1, RIBC2, PHF20

Column: 12864_2023_9334_MOESM8_ESM.xlsx-Module_24_darkgrey-gene_name
Genes (11): MRPL49, RNF10, BRMS1, DPP3, NIT1, B4GAT1, ZNHIT2, CDCA5, KCNK4, PFDN2, RELA

Column: 12864_2023_9334_MOESM8_ESM.xlsx-Module_25_orange-gene_name
Genes (5): DNASE1L2, FOXM1, F13A1, RAC2, VIM

Column: 12864_2023_9334_MOESM5_ESM.xlsx-WNT_signalling-Unnamed_2
Caption: and frizzled receptors, including wnt4 and rspo1 were differentially expressed at stage 6/7 (Table **S4**)  Additional file 5 Table S4. Expression of genes involved in WNT signalling
Genes (66): SFRP5, APCDD1L, SHISA5, WNT16, FRZB, WNT10A, APCDD1, TCF7L2, WNT5A, FST, FZD1, IGFBP4, WNT5B, FZD10, RSPO3, WNT7A, WNT9B, WNT3A, SFRP1, SHISA7, WNT8A, WNT7B, SOST, WNT11, SOSTDC1, FSTL1, RSPO4, FSTL4, TCF7, FZD9, FSTL5, SHISA2, FZD4, SHISA9, FZD8, CER1, WNT4, WNT6, FZD7, WLS, SFRP2, WNT1, NKD1, FZD6, TRABD2A, FSTL3, DKK3, DKK2, WNT10B, LRP5, FZD3, SHISA3, WNT3, SHISA8, RSPO2, AXIN2, WNT8B, FZD2, LRP6, WIF1, WNT9A, WNT2B, DKK1, LEF1, RSPO1, SHISA4
